Paper: PMC7341822
Source: Rummagene, which extracts columns of genes from supplementary tables. Genes are given as human symbols even where the study used another organism, and not in the table's order.

Column: fphar-11-00952.nxml--Gene_symbol
Caption: differently up- or down-regulated targets after 24 h of hypo- versus iso-osmotic stimulation, and 3,0**6**  RNA sequencing: selected up- and down-regulated genes in bovine NP cells with FDR < 0.05 and p-value < 0.05 for 5 days of hypo-osmotic versus iso-osmotic treatmentGene nameIL4RTLR4MMP2SLC4A3CD14SLC44A1SLC6A6MAP4K3SLC37A2ACANCD24SLC13A4SLC24A3SLC46A3AQP1ADAMTS12CXCL5TNFRSF11BSLC39A8SLC4A11
Genes (20): TRPC4 TRPM3 TRPC1 TRPV4 IL6 HAS3 TNFRSF21 TRPC5 TRPM7 MMP3 TRPV3 TRPV6 ACAN TRPC7 TRPV2 TRPM8 TRPC3 YWHAZ HAS2 TRPC6

Column: fphar-11-00952.nxml--Target
Genes (5): TRPC4 TRPC1 TRPM7 TRPV4 TRPC3

Column: fphar-11-00952.nxml--Top_up-regulated_targets
Genes (20): SLC7A11 IL6 SLC1A5 ADAMTS9 TNFSF15 HAS2 VEGFC DDIT4 VGF PTGS2 IL11 COL1A1 COL1A2 TRIB3 TNFRSF21 SLC3A2 SLC7A5 NGF SLC1A4 HSPA5

Column: fphar-11-00952.nxml--Unnamed_2
Genes (20): SLC4A3 TLR4 SLC44A1 ADAMTS12 CD14 MMP2 IL4R ACAN CXCL5 SLC4A11 SLC46A3 MAP4K3 TNFRSF11B AQP1 SLC37A2 SLC39A8 CD24 SLC24A3 SLC6A6 SLC13A4
